Gene lists read by software from the paper's tables and supplementary files (Rummagene). Names were converted to human gene symbols, whatever the organism studied; row order is not kept.

Genes (101): ACTB, ACTN4, AHCY, ALDOA, ANXA2, ATAD5, CCT3, CCT4, CCT7, CFL1, EEF1A1, EEF1G, EEF2, EIF4A1, EIF5, EIF5AL1, ENO1, EZR, FLNA, GAPDH, GPI, H2AC1, H2AC4, H2BC14, H3-4, H4C14, HNRNPA1L2, HNRNPA2B1, HNRNPAB, HNRNPC, HNRNPDL, HNRNPF, HNRNPK, HSP90AA1, HSP90AB1, HSP90B1, HSPA5, HSPA8, HSPA9, HSPD1, IQCB1, KRT1, KRT10, KRT14, KRT18, KRT19, KRT2, KRT6B, KRT8, KRT9, LDHA, LDHB, LMNA, MDH2, NAP1L1, NME2, NPM1, NUCLEOLIN, P4HB, PDIA3, PDIA6, PFN1, PGAM4, PKM, PPIA, PPIB, PRDX1, PSMB3, RACK1, RPL14, RPL15, RPL18A, RPL21, RPL5, RPL7, RPL9, RPS10, RPS13, RPS16, RPS19, RPS2, RPS3, RPSA, SERPINH1, SET, SLC25A5, SLC2A1, SMR3A, SNRPD3, TAF15, TPI1, TPM2, TRIM28, TUBA1C, TUBB, TUBB4B, UGDH, VCP, XRCC6, YWHAB, YWHAZ
Column: 12864_2015_Article_1230.nxml--Unnamed_4
Caption: and analyzed by liquid chromatography coupled with tandem mass spectrometry (LC-MS/MS). A total of 10**2**  List of iTRAQ-identified proteins regulated by TIIASLC2A1PGAM4ENO1LDHAGAPDHLDHBUGDHGPIVCPALDOAHSP90B1ACTBPPIAPPIBHSPD1HSP90AA1HSPA9HSPA8CCT4CCT3SERPINH1CCT7PDIA6HSP90AB1ATAD5PSMB3RS27AHIST1H2AAPRDX1NME2SMR3ATUBBLMNACFL1KRT18KRT1ACTN4HNRNPKPDIA3HSPA5NCLANXA2EZRKRT19KRT8PFN1FLNATUBA1CNPM1XRCC6TRIM28NAP1L1SETHIST1H2ABHIST1H2BMHIST3H3HIST2H4ARPS10RPL5RPSARPS13RPL15RPL9RPS3EEF2RPS16RPL14RPS19RPL18ARPL21RPL7RPS2EIF5HNRNPCHNRNPDLHNRNPA1L2EIF4A1HNRNPFKRT14KRT9KRT6BAHCYHNRNPABSLC25A5TPI1MDH2TUBB4BYWHAZTPM2YWHABEIF5AL1KRT2KRT10PKMHNRNPA2B1SNRPD3GNB2L1EEF1A1EEF1GIQCB1P4HBTAF15

Paper: PMC4328042
